Gene lists read by software from the paper's tables and supplementary files (Rummagene). Names were converted to human gene symbols, whatever the organism studied; row order is not kept.

Genes (153): RGS4, MTX3, COL25A1, MRPS30, PIGA, OSTM1, CENPA, BRI3BP, C18orf32, VAPA, RNF144B, STX2, INPP4A, HIPK2, SLITRK5, TMEM229A, GNB5, LNPEP, FAM76A, ARHGEF40, LSM11, PTGIR, PURB, GTF2A2, CARNMT1, RIN2, ZNF483, OTUD4, BNIP2, UHMK1, TMOD1, COL19A1, CORO2A, TIMM8A, GMFB, MOB1B, GAS1, CNIH3, XIAP, TAFA2, PLEKHA6, MFSD6, NACAD, ITGAV, UBE2J1, PCGF5, BMX, CORIN, GARRE1, FGF5, C5orf24, SSBP2, PHTF2, FLT1, PDE6D, DACT3, SHISA3, MTAP, NFYA, KATNAL1, AMMECR1, SMIM14, PPAT, CDK6, KLF13, MTPN, RAB39B, SEC11C, LZIC, CANX, MAGT1, BPNT2, DUSP6, TVP23B, STARD4, KIF5C, CXXC4, ACTG1, ANGEL2, SETD7, FAM217B, KRABD5, NRP1, PLEKHA3, PIR, RAB12, ETV4, ZMAT3, SYN2, SLC25A32, TNFRSF11A, BATF3, SPIN4, MZT1, MCFD2, PRPH, EIF1AX, CYGB, SOAT1, RASSF2, LRRC58, DCP2, WDR76, PKIA, TMX3, AP1AR, FGF2, LIN7C, CCNA1, TVP23C, LMO2, CBX6, NEK7, DHX33, BLOC1S5, HDAC4, RPS6KL1, FRMD3, ZCCHC14, NDFIP2, MINDY2, TTL, PLEKHA1, SLC35A5, PANK3, TMOD2, DGKE, CXADR, NR1D2, GLO1, PLCXD3, EDEM3, KCTD16, RFLNB, BLOC1S6, GTF2E1, RNF11, TRIB2, ETNK1, PGF, SNTB1, MIGA1, AIRIM, PIGM, USP14, RPRD1A, THAP5, ASS1, C7, PCGF3, INO80C, CCDC24, SREK1IP1
Column: ADVS-12-2412520-s005.xlsx-PRKCQ-AS1-Table_S3_List_of_mRNAs_with_significantly_reduced_binding_to_MSI_protein_after

Genes (153): CARNMT1, MIGA1, LSM11, TIMM8A, RGS4, TTL, PLEKHA3, MFSD6, BPNT2, OTUD4, SETD7, PIGM, RIN2, AIRIM, SLC25A32, FAM217B, TVP23C, SHISA3, CCNA1, ANGEL2, CYGB, EDEM3, AMMECR1, BLOC1S5, ETNK1, PHTF2, STARD4, CORIN, UBE2J1, CXADR, INPP4A, FGF2, TVP23B, RPS6KL1, TMOD1, PRPH, CBX6, NACAD, SPIN4, COL19A1, MCFD2, CANX, PKIA, SYN2, SEC11C, BRI3BP, ARHGEF40, GMFB, SOAT1, KCTD16, LRRC58, BATF3, MTAP, HDAC4, PCGF3, RAB12, PLCXD3, ASS1, THAP5, SNTB1, CORO2A, HIPK2, MTX3, EIF1AX, SMIM14, CNIH3, UHMK1, GNB5, TMOD2, NFYA, PANK3, WDR76, MRPS30, KLF13, PIR, CENPA, DGKE, GARRE1, RNF144B, USP14, PCGF5, KATNAL1, NRP1, LIN7C, PURB, NDFIP2, XIAP, C7, MZT1, C5orf24, GTF2E1, PIGA, SSBP2, PLEKHA6, CDK6, SLC35A5, NR1D2, KIF5C, TMEM229A, BMX, TAFA2, FAM76A, TMX3, GAS1, OSTM1, RFLNB, BLOC1S6, MTPN, ACTG1, RNF11, STX2, MOB1B, SOD2, FRMD3, PTGIR, SLITRK5, ZMAT3, AP1AR, PGF, C18orf32, CCDC24, PPAT, GTF2A2, DUSP6, ITGAV, ETV4, MAGT1, GLO1, LMO2, RASSF2, RPRD1A, LNPEP, FGF5, TRIB2, RAB39B, MINDY2, LZIC, NEK7, COL25A1, SREK1IP1, FLT1, VAPA, DCP2, DACT3, INO80C, PDE6D, ZCCHC14, CXXC4, PLEKHA1, TNFRSF11A, BNIP2, DHX33, ZNF483
Column: ADVS-12-2412520-s005.xlsx-PRKCQ-AS1-Unnamed_1; ADVS-12-2412520-s005.xlsx-PRKCQ-AS1-Unnamed_9

Paper: PMC12079515
